Paper: PMC6000081
Source: Rummagene, which extracts columns of genes from supplementary tables. Genes are given as human symbols even where the study used another organism, and not in the table's order.

Column: main.nxml--Cytokines
Caption: [CXCL]8 were significantly correlated to SUVmax, MTV, and TLG at all corresponding time points (**Table 3**)  Correlations between 2-deoxy-2-fluoro-D-glucose positron emission parameters and cytokine/matrix metalloproteinase serum levelsCCL20CCL23CCL24CX3CL1IL-6IL-8 (CXCL8)PDGF-BB
Genes (5): CX3CL1 CCL20 CCL24 CCL23 IL6
